Paper: PMC12229924
Source: Rummagene, which extracts columns of genes from supplementary tables. Genes are given as human symbols even where the study used another organism, and not in the table's order.

Column: ab-24-0861-Supplementary-3.pdf-4-ENSGALG00000053491_1
Genes (26): ACOD1, ACP3, ATP6V0D2, CCR2, CLSTN2, CORIN, DOCK2, EBF3, EPX, GPR34, GSTA3, LPP, MEGF10, P2RY8, PLA2G4A, PMVK, PSTPIP1, RFLNA, S100A12, S100Z, SCN11A, SRM, STRA6, TENM1, TENM3, TUBA1C

Column: ab-24-0861-Supplementary-3.pdf-5-ENSGALG00000054787_1
Genes (24): ADRB2, ALOX5AP, AVPR1B, BRD2, CSF2RA, FANCF, FRMD5, GDF10, GPR65, GRIN2A, GSR, GSS, HOXC13, LPAR5, MFSD2B, MGST3, P2RX2, PAPLN, RRM1, RRM2, RUNX2, TDRD5, TFEC, TLR7

Column: ab-24-0861-Supplementary-3.pdf-6-SYP
Genes (23): ADCY7, BMP15, CYBB, ECEL1, EDN2, EFNA2, GRIA2, GRXCR2, HHIP, IKZF1, KCNC4, LRRC71, MAB21L2, MARCO, NETO1, NIPAL4, PRDX6, PTPRC, SLC6A12, SPO11, TLR4, TRPC6, UPB1

Column: ab-24-0861-Supplementary-3.pdf-7-DMRT2
Genes (21): ACTC1, BPIFC, CAPN3, CD1B, EGF, F2RL1, GP9, IDH2, KCNK13, LMO3, NKX2-5, PLCXD3, SHOX, SLC4A1, SOX17, SRL, STOML3, TBX20, TFAP2B, TIFA, TMEM71
